Paper: PMC12777359
Gene lists read by software from the paper's tables and supplementary files (Rummagene). Names were converted to human gene symbols, whatever the organism studied; row order is not kept.

Column: 12889_2025_25818_MOESM1_ESM.docx-0-Unnamed_0
Genes (19): FAU, HTR1E, PSMD1, RPS13, RPS15, RPS16, RPS17, RPS18, RPS19, RPS20, RPS21, RPS23, RPS24, RPS25, RPS26, RPS27, RPS28, RPS29, RPS5

Column: 12889_2025_25818_MOESM1_ESM.docx-1-Unnamed_0
Genes (18): FAU, HTR1E, PSMD1, RPS13, RPS15, RPS16, RPS17, RPS18, RPS19, RPS20, RPS21, RPS23, RPS25, RPS26, RPS27, RPS28, RPS29, RPS5
